Paper: PMC13560186
Gene lists read by software from the paper's tables and supplementary files (Rummagene). Names were converted to human gene symbols, whatever the organism studied; row order is not kept.

Column: 40164_2026_788_MOESM3_ESM.docx-14-Table_S13_Genes_selected_for_tumor_stemness_analysis_by_in_situ_hybridization
Genes (19): MET, BIRC5, POSTN, TGFBR2, ITGA6, EZH2, ID1, MYC, PDPN, ID2, PDGFRA, PROM1, CD44, IGFBP2, HIF1A, TNFAIP3, PI3, NOS2, OLIG2
